Paper: PMC7293783
Source: Rummagene, which extracts columns of genes from supplementary tables. Genes are given as human symbols even where the study used another organism, and not in the table's order.

Column: 12933_2020_1059_MOESM1_ESM.docx-7-Glycemic_variability_VIM
Caption: for a prescription of anti-diabetic medication under International Statistical Classification of Diseases, Tenth Revision (ICD-**1**)  Additional file 1. Online only supplement
Genes (6): CENPX, UBA7, ACKR2, MAB21L3, DIO3, DIO2
